Paper: PMC11522919
Gene lists read by software from the paper's tables and supplementary files (Rummagene). Names were converted to human gene symbols, whatever the organism studied; row order is not kept.

Column: au4c00468_si_001.pdf-1-S16
Genes (9): RPS16 RPS17 RPS18 RPS19 RPS20 RPS21 RPS23 RPS24 RPS25
